Paper: PMC8515642
Source: Rummagene, which extracts columns of genes from supplementary tables. Genes are given as human symbols even where the study used another organism, and not in the table's order.

Column: 12859_2021_Article_4389.nxml--Serial_number
Caption: known to all, 3D structures of many proteins are unknown, especially for membranous proteins [**2**]  Type and number of target protein descriptorsG1G2G3G4G5G6G7G8G9
Genes (6): GPANK1, C6orf47, CLIC1, PRB3, BAG6, MSH5
